Paper: PMC13792246
Source: Rummagene, which extracts columns of genes from supplementary tables. Genes are given as human symbols even where the study used another organism, and not in the table's order.

Column: CBDV-20-e202300191-s001.pdf-10-Unnamed_0
Genes (8): C2 C4A C5 C6 C7 C9 NR4A1 SSNA1
